Paper: PMC6813995
Gene lists read by software from the paper's tables and supplementary files (Rummagene). Names were converted to human gene symbols, whatever the organism studied; row order is not kept.

Column: 12862_2019_1509_MOESM3_ESM.xlsx-Table_S6-Table_S6_List_of_positively_selected_genes_PSGs_and_divergently_selected_genes_DSGs_in_cetaceans_identified_from_348_bone_function-associated_genes
Caption: microstructure measurements (see Additional file 1: Table S4 and Fig. 2). Nine genes (COL1A2, COL**3**)  Additional file 3: Table S6. List of positively selected genes (PSGs) and divergently selected genes (DSGs) in cetaceans identified from 348 bone function-associated genes. Table S7. List of divergently selected genes (DSGs) in cetaceans identified from 348 bone function-associated genes
Genes (94): PTN, IKBKB, CREB3L1, FLNC, FASLG, EPHA2, PIK3CG, LCP2, SMAD2, HDAC1, COL1A1, ANKH, FGF23, LIMD1, HHIP, COL1A2, MAML2, TRPV5, GLI3, DVL1, SRF, EGFR, KLF10, SPARC, NFATC3, SOX8, PAPSS2, IL1A, MAPK3, SFRP4, MMP13, GPNMB, LEF1, TNFSF11, CTNNB1, MITF, IFNAR1, FARP2, MEPE, TYK2, MAPK12, PDGFRB, COL9A1, SHH, TGFB3, ROCK2, TGFB1, IL1R2, GLI1, MAP2K7, FZD4, COL3A1, NCF4, MAP2K1, PPM1A, NFKB1, SATB2, MAPK13, HES1, CD276, WNT16, BTK, ROR2, PLCG2, ELK1, FGFRL1, CER1, NCF1, NFATC1, NBR1, DVL3, LTBP1, FSHR, CASP3, MEF2A, TNFRSF1A, FGF18, BLNK, CCN1, GHR, PIAS3, CHRD, DLK1, TP53, TEC, AKT2, PIK3CD, CD44, WNT5B, NFATC2, PITX2, BMP1, LRP4, NFKB2

Column: 12862_2019_1509_MOESM3_ESM.xlsx-Table_S7-Table_S7_List_of_divergently_selected_genes_DSGs_in_cetaceans_identified_from_348_bone_function-associated_genes
Genes (13): TEC, COL2A1, RUNX2, LCP2, COL3A1, DVL3, CTNNB1, FOSL1, SPARC, STAT1, HES1, COL9A1, FZD4
